Paper: PMC7479511
Gene lists read by software from the paper's tables and supplementary files (Rummagene). Names were converted to human gene symbols, whatever the organism studied; row order is not kept.

Column: Supplementary_Data2.xlsx-Different_Gene-Unnamed_1
Caption: genes were upregulated and 369 genes were downregulated following SAR1B knockdown in RKO cells (**Table SI**)  Supporting Data
Genes (661): AAR2 ABCA1 ABHD13 ABHD14B ABL2 ACAD11 ACADM ACTA2 ACVR2A ACVR2B ADAMTSL1 ADIPOR1 ADPGK ADSS1 AFAP1 AFF3 AHNAK AHNAK2 AHRR AKR1A1 ALDH5A1 ALG5 AMOT ANKLE2 ANKRD28 ANKRD50 AOX1 AP5M1 APBB2 APOBEC3F APOC1 ARHGAP11A ARHGAP29 ARRDC3 ARRDC4 ARSB ASAH2 ASAH2B ASGR1 ASNS ATAD1 ATL3 ATP2B4 BACE1 BBOF1 BBS7 BCAP29 BCAR3 BCCIP BCKDHA BET1 BHLHE41 BIRC3 BPNT2 BRWD1 BTF3L4 BTG2 C11orf71 C14orf93 C19orf33 C1orf115 C1orf216 C3orf52 C5orf15 C6orf120 C6orf47 C9orf40 C9orf72 CA12 CALM1 CALM2 CALML4 CAPRIN1 CARD8 CARNMT1 CARS1 CASP4 CBLB CBX5 CCDC191 CCDC32 CCDC6 CCNE2 CCNYL1 CD274 CD2AP CDC14B CDC25A CDC27 CDC42EP5 CDC50A CDK10 CDKAL1 CEP162 CFDP1 CHMP4B CHORDC1 CHPF2 CHURC1 CILK1 CLCN3 CLDND1 CLK1 CLN5 CLPX CNEP1R1 CNOT6L CNOT7 CNPY2 CNST CNTLN COL13A1 COQ9 COX18 COX7A2 COX7A2L CPEB2 CPEB4 CRABP2 CRBN CRIM1 CROT CRTAP CSNK2B CTSB CXCL8 CYC1 CYP11A1 DCDC2 DDX49 DEF8 DENND6A DESI2 DGKA DICER1 DIP2C DISP2 DIXDC1 DNAJB9 DOCK9 DOT1L DUSP1 DUSP6 DZANK1 EFCAB7 EFNB2 EHD1 EHD4 EIF4A1 EIF4EBP2 EIF5A2 ELL2 ELOC ELOVL7 EMC10 ENC1 ENPP4 EPCAM EPG5 ERI1 ERO1B ETHE1 EXD3 EXOC5 EXTL3 F8 FAF1 FAHD2B FAM111B FAM117B FAM13A FAM185A FANCD2 FAR2 FBXO45 FBXW2 FGFR1OP2 FILIP1L FNDC3A FTH1 FUCA2 FUS G3BP2 GAD1 GAL GALNT1 GALNT2 GALNT4 GBA1 GBP3 GDAP1 GDF15 GET1 GFOD2 GFPT1 GGT1 GGTLC1 GGTLC2 GGTLC3 GIT2 GJA3 GLMP GLS GLS2 GNA13 GNPNAT1 GNS GOLT1B GON7 GPAM GPATCH2 GPC6 GPX3 GRB10 GRPEL1 GSKIP GSR GTF2H1 GTF2H3 GTF2I GULP1 GXYLT1 H2AC11 H2AC6 H2BC12 H2BC21 H2BC5 H2BC9 H3C10 HAGHL HAS2 HCN3 HDLBP HECTD2 HES1 HGF HINT3 HMGA2 HMGN3 HMGN5 HNRNPH2 HOOK1 HOOK3 HSD17B1 HSD17B10 HSD17B12 HSPA8 HSPH1 ID3 IDNK IFT27 IFT46 IGF2BP3 IGSF3 IL17RD INPP5A INTS9 IRGQ ISG20 ITGA2 ITGAV ITGAX ITGB1BP1 ITPRIPL2 JPH1 KATNAL1 KCTD12 KCTD9 KIAA0232 KIAA0586 KIF2A KLF10 KLF2 KLF9 KLHL2 KLHL7 KLHL8 KRIT1 KRTAP2-3 LAIR2 LAMA1 LAMP2 LAMP3 LANCL1 LAT2 LCORL LEPROTL1 LETM1 LIMCH1 LIMS1 LIPA LMAN1 LMAN2L LNPK LOC102724197 LONRF1 LPP LRPPRC LRRC3 LRRC57 LRRC8A LRRC8B LTB4R LXN LY6G5B LY96 LZIC MAFF MAGED1 MAGI2 MAP3K7 MAPRE2 MAT2A MAT2B MATCAP2 MAX MED21 MEGF8 MEGF9 MET METTL21A MEX3C MGLL MIA3 MICB MIMS1 MKNK2 MMP1 MOB1A MOCOS MPHOSPH8 MPI MRFAP1L1 MRPL19 MRPL57 MRS2 MRTFB MTCH2 MTF1 MTHFD1L MTMR12 MTMR2 MTMR4 MUSTN1 MXD4 MYB MYCBP MYEOV MYO19 NAA50 NAP1L5 NAPG NBN NCK2 NCOA3 NEDD4 NEO1 NEURL1B NF1 NFKBIZ NFYA NIPA1 NIT2 NKAPD1 NMI NOA1 NOTCH2 NPC1 NRP1 NSD2 NSF NT5E NT5M NUDT15 NUP58 NUS1 NUTF2 NXT2 OPCML OSBP OSBPL8 PACRGL PAFAH1B2 PAIP1 PAK2 PALS1 PAQR3 PARD3 PCDHB13 PCDHB14 PCDHB7 PCGF5 PCNX1 PCSK6 PDE4B PDIA6 PELO PFDN2 PFKFB2 PHGDH PHKB PIGK PIGX PIGZ PIK3R3 PIP4P2 PKD2 PLEC PMEPA1 PNN PNPLA4 PNRC2 POC1B-GALNT4 POLL POU6F1 PPIP5K2 PPP2R1B PPP3CA PRDM2 PRDX3 PREP PRMT2 PSEN2 PSIP1 PSMD13 PTGR3 PTPRG PTPRJ PTPRK PUS7L PXN PYCR1 QTGAL RAB14 RAB21 RAB3IP RAB40B RAB9A RALB RALGPS1 RANBP6 RAP1A RAP2C RB1 RBBP8 RBM8A RBPMS RDH10 RDM1 REEP5 RFFL RGS4 RHOB RIC1 RICTOR RNF13 RNF141 RNF144A RNF170 RNPS1 RORA RPL28 RPL31 RPL36A-HNRNPH2 RPS18 RRN3 RSPRY1 RUMY1 RUMY2 RUMY3 RUMY4 RUNX2 RYBP SAMD8 SAMD9 SAMHD1 SAP18 SAR1A SAR1B SATB1 SCAMP1 SCARB2 SCLT1 SCRN2 SEC23A SEC24A SEC62 SELENOT SEPTIN4 SEPTIN8 SERP1 SERPINE2 SERPINH1 SERPINI1 SERTAD3 SETD7 SF3B3 SGMS1 SH2B3 SIK2 SKP2 SLC16A10 SLC1A1 SLC25A20 SLC2A14 SLC2A3 SLC30A1 SLC35E1 SLC38A10 SLC38A9 SLC39A9 SLC41A1 SLC43A2 SLC44A1 SLC4A7 SLC4A8 SLC67A1 SLC7A11 SLC7A2 SLC9A7 SMAD2 SMAD3 SMAD5 SMAD7 SMYD2 SNTB2 SNX1 SNX24 SNX4 SON SOS2 SOX9 SP100 SPATA2 SPRY4 SPRYD4 SRD5A1 SRFBP1 SRP9 SRSF1 SRSF10 SSU72 ST3GAL5 STARD4 STK40 STMN3 STMP1 STT3B STX1A STX3 STYX SUCLG2 SUMF1 SUN3 SUPT16H SYNGR3 TAF11 TAF1D TAGLN2 TBC1D15 TBC1D5 TBC1D7 TBCCD1 TCTN1 TGFA TGFBR1 THUMPD3 TICAM2 TJP1 TLCD1 TMED4 TMED5 TMED7-TICAM2 TMEM182 TMEM198 TMEM234 TMEM33 TMEM43 TMEM71 TMEM87B TNC TNFAIP3 TOGARAM1 TPRG1L TPST2 TRAK1 TRAK2 TRPS1 TSC22D1 TSC22D2 TSC22D3 TSLP TSPYL4 TTC39A TTLL11 TUBB3 TUSC2 TVP23B TVP23C TXNIP UAP1 UBA2 UBE2Q2 UFL1 UGCG UGDH UGT8 USP15 USP37 UTP14A UTP14C UVSSA VPS13B VPS4B WARS1 WASHC3 WDR45B WDR54 XIAP YAF2 YBX3 YME1L1 YPEL4 YWHAB ZBTB21 ZC3H6 ZDHHC11 ZDHHC11B ZDHHC21 ZDHHC3 ZFP62 ZFP90 ZFYVE21 ZNF112 ZNF12 ZNF138 ZNF181 ZNF235 ZNF248 ZNF260 ZNF273 ZNF302 ZNF345 ZNF362 ZNF37A ZNF474 ZNF490 ZNF548 ZNF572 ZNF618 ZNF652 ZNF655 ZNF658 ZNF672 ZNF75D ZNF76 ZNF763 ZNF780A ZNF789 ZNF883 ZW10
